Gene lists read by software from the paper's tables and supplementary files (Rummagene). Names were converted to human gene symbols, whatever the organism studied; row order is not kept.

Genes (121): LECT2, DERA, TNC, NCKAP5, GPHN, MYOF, MMP13, GALNT3, CGNL1, KLK1, CTSO, RASAL2, SH3GL2, NEB, SPAG17, TYRP1, CNTN3, CDK14, GC, SFXN1, BMP6, SLIT2, FOXP2, MRPS15, HEPACAM2, NPL, AHCYL2, TMEM45B, TFAP2B, SYT6, SMCO3, CARMIL1, SOSTDC1, CACHD1, SPAG5, L2HGDH, BCAS1, ESRP1, LUM, ZNF486, RNASET2, POPDC1, MAP3K13, ZC3H12C, UCHL1, SGIP1, CFAP263, PBOV1, FGF2, DEPDC1B, SEL1L3, ERBB4, PDE7B, CFAP221, TSPAN8, FN1, VEGFA, MAF, NDNF, CA2, OGFRL1, ZNF311, S100A10, UGT8, PTHLH, KLHL3, PCOLCE2, SLFN13, KLK7, ENPEP, ARHGAP28, DMXL1, HIPK3, EDIL3, GDA, TMEM116, ASB17, PSAT1, PAIP2B, FRMD7, GRHL2, SH3BGRL2, C8orf34, NRK, PCNX2, NTNG1, VGLL1, EDN1, TES, EHF, RANBP3L, ALX1, GPM6B, GOLGA4, KCTD16, BNC2, COA3, OSBPL3, CLDN16, NXPH2, GCM1, ANGPT2, UTRN, LTBP1, KDR, DDO, ZNF93, HS6ST2, QDPR, CLIC5, LYPD6B, ACSL1, MTURN, NOX4, DNM3, JAM2, CMYA5, PRRG1, CAPN6, RNF144B, CPE
Column: 40246_2021_363_MOESM11_ESM.csv--symbol
Caption: modules. Assignments of mRNAs in black and tan modules are provided in Additional file **11**  Additional file 11: Table S2. The list of miRNA and mRNA in the black, tan, and blue modules

Paper: PMC8656037
